Paper: PMC9256657
Gene lists read by software from the paper's tables and supplementary files (Rummagene). Names were converted to human gene symbols, whatever the organism studied; row order is not kept.

Column: main.nxml--Gene_Target
Caption: for each downstream qPCR reaction. Primers used for gene expression analysis are listed in **Table 1**  qPCR Primers Used for Gene Expression AnalysisCCL2CCL3CCL4CCL5CCL20CXCL8CXCL10RIGIMda5IFNβPKRIFITM1IFITM2IFITM318S
Genes (12): CCL3 CCL20 CCL5 IFITM1 IFITM2 IFITM3 EIF2AK2 CCL2 CCL4 CXCL10 RIGI CXCL8
